Gene lists read by software from the paper's tables and supplementary files (Rummagene). Names were converted to human gene symbols, whatever the organism studied; row order is not kept.

Genes (8): DUSP1, INPP5D, IRF4, MEF2C, PTEN, ROCK2, SOCS1, STAT3
Column: cells-07-00012.nxml--Targets
Caption: of stimuli, including IL-4, IL-10, IL-13, and glucocorticoids. M2 macrophages are reviewed in [73] (**Table 1**)  MiRNAs expressed in myeloid cells having an impact on tumorigenesis. MiRNAs having a role in macrophage polarization, tumor invasion and immunosuppression are here listed (↑ = increased; ↓ = decreased)C/EBPβ, SHIP1, IL13Rα1, SMAD2/3IRF4DUSP1NOTCH1, INHBA, PPARγ,IL1β, IL-6C/EBPδ, PAK1ROCK2SHIP1SOCS1PTENSTAT3MEF2CC/EBPα

Paper: PMC5850100
